Paper: PMC8045302
Gene lists read by software from the paper's tables and supplementary files (Rummagene). Names were converted to human gene symbols, whatever the organism studied; row order is not kept.

Column: 12917_2021_Article_2869.nxml--Gene_symbol
Caption: were used for gene specific intron-spanning primers design, as described by Madeira et al. [5**8**]  Gene specific primer sequences used for RT-qPCRACACAAPOA5CATCEBPAChREBPCPT1ACRATDGATFABP1FADS1FADS2FASNGPX1GSRHSLLPIN1NOS2NOS3PFKLPLIN2PPARASCDSOD1SOD2SOD3SREBF1Housekeeping genesRPLP0RPL27
Genes (25): ACACA, APOA5, CAT, CEBPA, CPT1A, CRAT, DGAT1, FABP1, FADS1, FADS2, FASN, GPX1, GSR, LIPE, LPIN1, NOS2, NOS3, PFKL, PLIN2, PPARA, SCD, SOD1, SOD2, SOD3, SREBF1
